Gene lists read by software from the paper's tables and supplementary files (Rummagene). Names were converted to human gene symbols, whatever the organism studied; row order is not kept.

Genes (5): ADCY2, ADCY3, ADCY1, ADCY5, ADCY4
Column: main.nxml-Table_3-AC; main.nxml-Table_4-AC

Paper: PMC11889554
